Source: Rummagene, which extracts columns of genes from supplementary tables. Genes are given as human symbols even where the study used another organism, and not in the table's order.

Genes (12): BNIP1, CCNB1, ENO1, FH, HPN, LILRB2, MAF, NHERF2, PARP2, PTPRR, SLC25A6, UGT2B15
Column: 12859_2020_Article_3810.nxml--Gene_ID
Caption: each of the chosen data sets, ‘\documentclass[12pt]{minimal} \usepackage{amsmath} \usepackage{wasysym} \usepackage{amsfonts} \usepackage{amssymb} \usepackage{amsbsy} \usepackage{mathrsfs} \usepackage{upgreek} \setlength{\oddsidemargin}{-6**9**  Identified cancer gene markers by proposed method for all three data sets32243_g_at41288_atHPNMAFSLC25A6RPL18A, RPL18AP3PTPRRX02152_atCCNB1FHENO132659_atLILRB2SLC9A3R2UGT2B15BNIP1PARP2

Paper: PMC7772934
